Paper: PMC12205510
Source: Rummagene, which extracts columns of genes from supplementary tables. Genes are given as human symbols even where the study used another organism, and not in the table's order.

Column: 40478_2025_2056_MOESM3_ESM.xlsx-Upregulated_Proteins-Unnamed_1
Genes (465): A1BG A2M ABI3BP ACBD3 ACTN4 ACTR2 ACTR3 AGRN AGT AHNAK AHSG AKR1A1 AKR1C1 AKR1C2 AKR1C3 ALB ALDH1A1 ALDH1A2 ALDH1B1 ALYREF ANXA1 ANXA2 ANXA4 ANXA5 AOC3 AP2M1 APMAP APOA1 APOA2 APOA4 APOB APOE APOH ARCN1 ARHGDIA ARHGDIB ARPC2 ARPC3 ARPC4 ARPC5 ASPN ATIC AZGP1 B2M BASP1 BGN C1QC C3 C4A C4BPA C5 C8A C8B C9 CALD1 CALR CALU CAMK2D CAND1 CANX CAP1 CAPN2 CAST CAVIN1 CBR1 CCDC124 CCT3 CCT5 CCT6A CCT7 CDC42 CDC5L CFB CFH CFHR1 CFL1 CILP CKB CLIC1 CLIC4 CLTC CLU CNDP2 CNN1 COL12A1 COL14A1 COL18A1 COL6A1 COL6A2 COL6A3 COMP COPA COPB1 COPB2 COPG2 CORO1A CORO1B CORO1C CP CPNE1 CPPED1 CRIP2 CRYZ CSRP1 CSRP3 CTSB CTSD CTSG CTTN CYB5R3 DBNL DCN DDOST DDX1 DDX5 DES DHX15 DHX9 DNAJA4 DNAJB1 DNAJB4 DPYSL2 DSTN DYNC1H1 DYNC1I2 DYNC1LI1 DYNLL1 DYSF EEA1 EEF1A1 EEF1B2 EEF1D EEF1G EEF2 EFEMP1 EFTUD2 EHBP1L1 EHD1 EIF2A EIF4A1 EIF4A3 EIF4B EMC1 EPHX1 ERGIC1 ESYT1 EZR F13A1 FARSB FBLN1 FBLN2 FERMT2 FGA FGB FGG FLII FLNA FMOD FN1 FTL FUS G3BP1 G6PD GAA GANAB GBP2 GC GGT5 GLIPR2 GLUD1 GNAI2 GPC1 GSN GSR H3C15 H4C1 HDLBP HEBP1 HLA-A HLA-B HNRNPA1 HNRNPA2B1 HNRNPA3 HNRNPAB HNRNPC HNRNPD HNRNPDL HNRNPH1 HNRNPH2 HNRNPH3 HNRNPK HNRNPM HNRNPR HNRNPU HP HPRT1 HPX HRG HSD17B10 HSD17B12 HSP90AA1 HSP90AB1 HSP90B1 HSPA5 HSPB8 HUWE1 IGLL5 ILF2 ILK IQGAP1 ITGB1 ITIH1 ITIH2 ITIH4 KCTD12 KIF5B KLHL40 KLHL41 KNG1 KTN1 LAP3 LASP1 LCP1 LGALS1 LGALS3 LIMS1 LMAN2 LMNA LMO7 LRP1 LRRC2 LRRC59 LUM MAPRE1 MAPT MATR3 ME2 METAP2 MIF MOGS MSN MUSTN1 MVP MYBPH MYH11 MYH9 MYL6 MYL6B MYO18A MYO1C NAGK NES NEXN NID2 NIPSNAP3A NME2 NNMT NONO NOP56 NOP58 NPC2 NPM1 NRAP OBSL1 OGN ORM1 ORM2 P4HB PA2G4 PABPC1 PAFAH1B2 PALLD PCBP1 PCBP2 PDIA3 PDIA4 PDIA6 PDXK PGM3 PLG PLIN3 PLS3 PNPO POSTN PPA1 PPIA PPIB PPM1F PPP1R12A PPP5C PRDX4 PRELP PRKCSH PRPF8 PSMD1 PSME1 PSME2 PTBP1 QKI RAB10 RAB11B RAB14 RAB1B RAB5C RAB6A RAC1 RACK1 RARS1 RBM14 RCC1 RCN1 REEP5 REXO2 RO60 RPL10 RPL10A RPL11 RPL12 RPL13 RPL13A RPL14 RPL15 RPL18 RPL18A RPL21 RPL22 RPL23 RPL23A RPL24 RPL26 RPL27 RPL28 RPL29 RPL3 RPL30 RPL34 RPL35A RPL36 RPL37A RPL38 RPL4 RPL5 RPL6 RPL7 RPL7A RPL8 RPL9 RPLP0 RPN1 RPN2 RPS10 RPS11 RPS13 RPS15 RPS16 RPS17 RPS18 RPS19 RPS2 RPS21 RPS23 RPS24 RPS25 RPS26 RPS27 RPS29 RPS3 RPS3A RPS4X RPS5 RPS7 RPS8 RPS9 RPSA RRAS2 RRBP1 RTRAF RUVBL1 S100A10 S100A13 S100A4 S100A6 S100A8 SARNP SCFD1 SEC11A SEC13 SEC22B SEC23A SEC31A SERBP1 SERPINA1 SERPINA3 SERPINC1 SERPIND1 SERPINF1 SERPING1 SERPINH1 SET SFPQ SH3GLB1 SND1 SNRPD3 SNU13 SNX3 SNX6 SORBS1 SPTAN1 SPTBN1 SQOR SRPRB SRSF1 SRSF7 SSB STAT3 STRN3 SURF4 SYNC SYNCRIP TAGLN TAGLN2 TARDBP TARS1 TBCA TF TFRC TGFBI THBS4 TKT TLN1 TMED10 TMEM43 TNC TNXB TOR1AIP1 TPD52L2 TPP1 TPPP3 TSPO TTR TUBA1A TUBB TUBB2A TUBB4B TUBB6 TXNDC17 TXNDC5 TYMP UCHL1 UFC1 VARS1 VAT1 VCAN VCP VIM VPS35 VTN WARS1 XIRP1 XIRP2 XRCC5 XRCC6 YKT6 YWHAZ ZYX

Column: 40478_2025_2056_MOESM3_ESM.xlsx-Downregulated_Proteins-Unnamed_1
Genes (300): AAMDC ABHD10 ACADM ACADS ACADVL ACAT1 ACO2 ACOT1 ACP1 ACSL1 ACTA1 ACTN1 ACTN2 ACTN3 ACY1 ADPRHL1 ADSL ADSS1 AGL AKR1B1 ALDH1L1 ALDH2 ALDH4A1 ALDH5A1 ALDH6A1 ALDOA AMPD1 APOBEC2 APOO APOOL ASPH ATP2A1 ATP2A2 ATP5F1A ATP5F1B ATP5F1C ATP5F1D ATP5MF ATP5MG ATP5MK ATP5PB ATP5PD ATP5PO BCL2L13 BLVRB BPGM BSG BZW2 C1QBP CA2 CAB39 CACNA1S CACNB1 CAMK2G CAPN3 CAPZA2 CASQ1 CHCHD2 CISD1 CKM CKMT2 CLIC5 CMBL CMYA5 COL4A2 COQ10A COQ6 COQ8A COQ9 COX4I1 COX5A COX5B COX6B1 COX6C COXFA4 CPT1B CRAT CS CUL4A CYC1 CYCS CZIB DCPH1 DHRS7B DLAT DLST DNAJA3 ECH1 ECI1 ENO2 ENO3 EPM2A ERLIN2 ETFDH FABP3 FAM162A FBP1 FBP2 FECH FH FHL3 FHOD1 FUNDC2 GAMT GFM1 GGCT GLO1 GOT1 GOT2 GPD1 GPD1L GPD2 GSTM1 GSTM2 GYG1 GYS1 HADH HADHA HADHB HDHD5 HHATL HIBADH HINT2 HSDL2 HSPB6 HSPH1 IARS1 IDE IDH2 IDH3G IMMT IMPA2 JPH1 JPH2 KARS1 L2HGDH LACTB LANCL1 LDB3 LDHA LMCD1 LRRC20 MAOB MAP2K6 MAPK12 MDH1 MFAP5 MICOS13 MPC2 MT-CO2 MT-ND1 MT-ND4 MT-ND5 MTX2 MXRA5 MYBPC1 MYBPC2 MYH1 MYH13 MYH4 MYH6 MYH7 MYH8 MYL1 MYL3 MYOM1 MYOM2 MYOM3 MYOT MYOZ1 MYOZ3 NAXD NAXE NDRG2 NDUFA10 NDUFA11 NDUFA12 NDUFA13 NDUFA2 NDUFA5 NDUFA6 NDUFA7 NDUFA8 NDUFA9 NDUFB10 NDUFB11 NDUFB3 NDUFB4 NDUFB5 NDUFB6 NDUFB7 NDUFB8 NDUFB9 NDUFC2 NDUFS1 NDUFS2 NDUFS3 NDUFS5 NDUFS6 NDUFS7 NDUFV1 NDUFV2 NEB NIPSNAP2 NIPSNAP3B NNT NT5C NT5C3A NUTF2 OGDH PCBD2 PCCA PDHA1 PDHB PDHX PDLIM5 PDLIM7 PEBP1 PFKL PFKM PGAM1 PGAM2 PGK1 PGM1 PGP PLGRKT PLIN4 PNP PPP2R5A PREP PRKAA2 PRKACA PRR33 PTGR2 PTGR3 PYGB PYGL PYGM QDPR RANGAP1 RCSD1 RIDA RPL3L RTN2 RYR1 SAMM50 SDHA SDHB SELENBP1 SGCG SH3BGR SIRT3 SIRT5 SLC25A11 SLC25A12 SLC25A3 SLC25A4 SLC25A5 SMTNL1 SMTNL2 SMYD1 SNTA1 SOD2 SRL SSPN STAC3 STBD1 SUCLA2 SYNM SYNPO SYPL2 TACO1 TCAP TFAM TINAGL1 TMEM11 TMEM38A TMOD4 TNNI1 TNNI2 TNNT1 TNNT2 TNNT3 TPI1 TPM3 TRDN TTN TUBA8 UCHL3 UGP2 UQCR10 UQCRB UQCRC1 UQCRC2 UQCRFS1 UQCRQ VBP1 VDAC1 VDAC3 YBX3
